Paper: PMC3335473
Source: Rummagene, which extracts columns of genes from supplementary tables. Genes are given as human symbols even where the study used another organism, and not in the table's order.

Column: GRI2011-219189.nxml--Gene_abbrev
Caption: compared to parental MDA-MB-435 breast cancer cells and the lung metastasis-derived variant 435-Lung2 [47]. **Table 1**  Genes implicated in the development of brain metastases from breast cancerKCNMA1MNTTERCCTSBPTGS2HBEGFST6GALNAC5CXCR4MMP2MMP9ROBO1ERBB3CAV1ERBB2HK2HPSESTAT3VEGFIL-8
Genes (5): CAV1 HK2 HPSE STAT3 VEGFA
